Paper: PMC4130746
Source: Rummagene, which extracts columns of genes from supplementary tables. Genes are given as human symbols even where the study used another organism, and not in the table's order.

Column: v1.xml-Table_2-Unnamed_0; v1.xml-Table_4-Unnamed_0
Genes (6): CCL2, CXCL10, IL10, IL17A, IL2, IL4
